Source: Rummagene, which extracts columns of genes from supplementary tables. Genes are given as human symbols even where the study used another organism, and not in the table's order.

Genes (9): C12orf57 C2 C3 C4A C5 C6 C7 C9 SUPT20H
Column: pone.0258209.s001.xls-DEMATEL-C
Caption: (XLS)  Click here for additional data file

Paper: PMC8530324
